Gene lists read by software from the paper's tables and supplementary files (Rummagene). Names were converted to human gene symbols, whatever the organism studied; row order is not kept.

Genes (7): CD14, CD36, CD40, CD86, FCGR1A, FCGR3B, MRC1
Column: v1.xml-Table_3-Unnamed_0

Paper: PMC3939603
